Paper: PMC12449471
Source: Rummagene, which extracts columns of genes from supplementary tables. Genes are given as human symbols even where the study used another organism, and not in the table's order.

Column: 41467_2025_62126_MOESM3_ESM.xlsx-S10-Unnamed_9
Genes (182): A1CF, AARS1, ABCA1, ABCA6, ABCA8, ABCG2, ABHD16A, ACADM, ACOT11, ACSS1, ACTR2, ADAM15, ALDH3A2, ANGPTL4, ANKH, APOA1, APOA4, APOB, APOC1, APOC2, APOC3, APOC4, APOE, AQP9, ARHGEF3, ARID1A, ASGR1, ATP6V0D1, BAZ1B, BCAM, BCAT2, BCL11A, BCL2, BLTP3A, BUD13, C12orf42, C2, C4B, CCND2, CD300LG, CDCA2, CERS4, CETP, CLEC18C, CMIP, CNPY2, CPS1, CPT1A, CRHR1, CYP2A6, DDX19A, DEF6, DOCK6, DPEP2, EXOSC6, FADS2, FCGRT, FGF21, FRMD5, FZD9, G6PC2, GALK1, GATA6, GATM, GCKR, GFI1B, GLTPD2, GLUD1, GRM4, HAL, HGFAC, HLA-B, HLA-DQA1, HLA-DQB1, HLA-DRA, HMGA1, HMGCR, HNF4A, HOGA1, HP, HSD17B14, IKZF1, ILRUN, JAK2, KAT5, LANCL1, LCAT, LDHB, LDLR, LIPC, LIPG, LPA, LPL, LRPAP1, MAP1A, MAP2K6, MCUB, METAP2, MGA, MIB1, MLXIPL, MTARC1, MTHFR, MTTP, NCOR2, NDOR1, NDUFA13, NDUFA9, NFATC1, NFATC3, NFE2L3, NFKB1, NINJ1, NNT, PAFAH1B2, PAH, PAN2, PCSK9, PDE3A, PDILT, PDK1, PDPR, PEX2, PFKL, PFKM, PFKP, PKD2L1, PKLR, PLG, PLTP, PMFBP1, PON1, POR, PPM1K, PRODH, PSMB9, RBMS2, RBPJ, RCL1, RSPO3, RUNX3, SCARB1, SERPINA1, SIK3, SLC13A5, SLC16A10, SLC17A3, SLC1A4, SLC22A1, SLC28A2, SLC2A4, SLC38A4, SLC39A4, SLC39A8, SLC7A2, SMIM29, SNRPC, SPRYD4, SPTLC3, ST3GAL2, STAB2, SULF2, TAT, TBX3, TENT5B, THPO, TM6SF2, TNFSF10, TNK1, TP53BP1, TRIB1, TSC22D2, TSNAXIP1, TTBK2, TTC39B, TUBGCP4, UBR1, UHRF2, UNCX, VTN, ZPR1, ZSCAN23

Column: 41467_2025_62126_MOESM3_ESM.xlsx-S18-Unnamed_2
Genes (85): AARS1, ABCA1, ACAT2, ACSS1, ADH1A, ADH1B, ADH4, ADH5, ADH6, ADH7, ANGPTL4, ANGPTL8, APOA1, APOA4, APOA5, APOB, APOC1, APOC3, APOE, AQP9, ATP5F1B, BCAT2, CCND2, CETP, CKMT1A, CKMT1B, COL2A1, CYCS, DDC, DLG4, ELAVL1, FADS1, FADS2, FTL, GATM, GLS2, GLUD1, GPT, HNF4A, HOGA1, HP, HSP90B1, IGF1, LANCL1, LCAT, LDHB, LDLR, LIPC, LIPG, LPA, LPIN3, LPL, LRPAP1, MAP2K6, MTTP, MVD, NFKB1, PAH, PCSK9, PDE3A, PDK1, PFKL, PFKM, PFKP, PGAM1, PKLR, PLCG1, PLG, PPM1K, PTEN, RAPGEF4, SCARB1, SLC16A10, SLC1A4, SLC2A4, SLC39A4, SLC39A5, SPP1, STK4, TAT, TNF, UBC, UCN, UMOD, VDR

Column: 41467_2025_62126_MOESM3_ESM.xlsx-S20-Supplementary_Data_20_Medical_and_pharmacological_annotation_of_effector_genes
Genes (75): AARS1, ABCA1, ABCA6, ABCA8, ABCG2, ABHD16A, ACTR2, AGPAT4, ALDH3A2, ANGPTL4, APOA1, APOC1, APOC2, APOC3, APOE, AQP9, BAX, BCAT2, BCL2, CCND2, CERS4, CETP, CPS1, CPT1A, CYP2A6, FADS1, FADS2, GLS2, GLUD1, HAL, HLA-B, HLA-DQA1, HLA-DQB1, HLA-DRA, HLA-DRB1, HLA-DRB5, HMGCR, JAK2, KAT5, LANCL1, LCAT, LDHB, LDLR, LIPC, LPL, LRPAP1, MAP2K6, MIB1, MLXIPL, NDUFA13, NDUFA7, NDUFA9, NFATC3, NFKB1, P2RY2, P2RY6, PCSK9, PDE3A, PDK1, PFKL, PFKM, PFKP, PKLR, PLTP, PPM1K, RAPGEF4, SCARB1, SLC16A10, SLC22A1, SLC22A3, SLC2A4, SLC39A4, TAT, TNFSF10, UGT2B17

Column: 41467_2025_62126_MOESM3_ESM.xlsx-S21-Unnamed_14
Genes (120): ABCA1, ACSS1, ACSS2, ALB, ALDH1L1, AMPD3, ANGPTL3, ANGPTL4, ANGPTL8, ANKH, APOA5, APOB, APOC3, AQP9, ARPC1A, ASGR1, AXL, BABAM2, BCAT2, BCKDK, CD36, CETP, CLPX, CP, CPS1, CREB3L3, CRYL1, CYP2E1, DGAT2, FADS1, FAM234A, FCGRT, FGB, FOXA3, G6PC1, G6PC2, GCK, GCKR, GCSH, GFI1B, GIGYF1, GLDC, GLS2, GLYCTK, GPHRB, HAL, HBB, HDDC3, HMGCS2, HPR, INSR, IQGAP2, ITGA7, JAG2, KCNJ16, KIF20A, KLF1, LANCL1, LDLR, LIPC, LIPG, LPL, LRP2, LY6L, ME1, MEF2A, MIA2, MOCS3, MYL1, NCOA5, NDRG2, NEURL2, NOB1, NPC1L1, NPHS2, NR1H3, PAH, PCK1, PCK2, PCSK6, PCSK9, PDE3B, PDK2, PDPR, PFKL, PFKM, PIEZO1, PKD1, PKLR, PLIN1, PLTP, PNMA8A, PPARG, PYGM, RNF186, RORC, RPS26, RRBP1, RXRA, SCARB1, SFXN1, SH2B3, SLC12A3, SLC13A5, SLC16A10, SLC22A2, SLC22A5, SLC22A7, SLC25A47, SLC2A4, SLC34A3, SLC38A4, SLC43A1, SLC47A1, SLC7A2, SNX17, TAT, TNFRSF13B, U2AF2, ZNF229

Column: 41467_2025_62126_MOESM3_ESM.xlsx-S23-Unnamed_1
Genes (109): ABCA1, ACSS1, ACSS2, ALB, ALDH1L1, AMPD3, ANGPTL3, ANGPTL4, ANGPTL8, ANKH, APOA5, APOB, APOC3, AQP9, ARPC1A, ASGR1, AXL, BABAM2, BCAT2, BCKDK, CD36, CETP, CLPX, CPS1, CREB3L3, CRYL1, DGAT2, FADS1, FAM234A, FCGRT, FGB, FOXA3, G6PC1, G6PC2, GCK, GCKR, GCSH, GIGYF1, GLDC, GLS2, GLYCTK, GPHRB, HAL, HDDC3, HPR, INSR, IQGAP2, ITGA7, JAG2, KCNJ16, KIF20A, KLF1, LANCL1, LDLR, LIPC, LIPG, LPL, LRP2, LY6L, ME1, MEF2A, MOCS3, MYL1, NCOA5, NDRG2, NEURL2, NPC1L1, NPHS2, NR1H3, PAH, PCK1, PCK2, PCSK6, PCSK9, PDE3B, PDPR, PFKM, PIEZO1, PKD1, PKLR, PLIN1, PLTP, PNMA8A, PPARG, RNF186, RORC, RPS26, RRBP1, SCARB1, SFXN1, SH2B3, SLC12A3, SLC13A5, SLC16A10, SLC22A2, SLC22A5, SLC22A7, SLC25A47, SLC2A4, SLC34A3, SLC38A4, SLC43A1, SLC47A1, SLC7A2, SNX17, TAT, TNFRSF13B, U2AF2, ZNF229
